Paper: PMC5487479
Gene lists read by software from the paper's tables and supplementary files (Rummagene). Names were converted to human gene symbols, whatever the organism studied; row order is not kept.

Column: fimmu-08-00744.nxml--Genes
Caption: regression analysis, compared with major allele homozygotes, minor allele homozygotes, and heterozygotes of FCRL3 rs945**6**  Association between selected SNPs and corticosteroid-sensitivity of ITP patientsCountTNFAIP3IRF5FCRL3NLRP3
Genes (13): STAT4 TRAF1 NLRP3 ITGAM IRF5 TNFAIP3 CARD8 CD226 SH2B3 CD24 FCRL3 PTPN22 IL2
